Paper: PMC7933252 (part 4 of 4)
Source: Rummagene, which extracts columns of genes from supplementary tables. Genes are given as human symbols even where the study used another organism, and not in the table's order.

Column: 41598_2021_84350_MOESM9_ESM.xlsx-205-Unnamed_4
Caption: Regarding **c**  Supplementary Table 2c
Genes (730): AAK1, AARS2, ABCD1, ABCD2, ABHD10, ABHD17B, ABHD2, ABI2, ACSL1, ACSL5, ACTB, ACVR2A, ADAM28, ADAMTS9, ADGRE2, AEBP2, AFDN, AFF1, AFF2, AGBL3, AGPAT4, AIG1, AK4, AKAP11, ALAD, ALDH3B1, AMER2, AMOT, ANGPT2, ANKRD22, ANKRD50, AP1AR, AP1G1, AP3M2, APLNR, AREL1, ARHGAP24, ARK2C, ARL13B, ARL4D, ASAH2B, ASB8, ATG5, ATP10A, ATP5MC3, ATP6V0A4, ATP7A, AVL9, AVPR1A, AXIN2, B3GNT5, B4GALT4, B4GALT5, B4GALT6, BAMBI, BDP1, BEAN1, BICC1, BLOC1S5, BLTP3B, BMF, BMPER, BMPR1B, BNIP5, BORCS7, BRINP3, BTBD3, C10orf53, C11orf86, C3orf80, C5orf22, C5orf47, C6orf89, C9orf153, CA8, CAB39, CADM1, CALCRL, CALHM4, CALU, CAMK4, CAMSAP2, CARD8, CASD1, CAT, CBLL1, CBX1, CC2D2B, CCDC121, CCDC141, CCDC43, CCDC80, CCM2, CCNJ, CCNY, CCT8L2, CD163L1, CD24, CD302, CD99, CDC27, CDC42BPB, CDH11, CDH7, CDIP1, CDK14, CDK19, CDON, CDPF1, CEACAM6, CENPF, CENPO, CEP126, CETN1, CFAP44, CFAP65, CFL2, CHCHD3, CHD2, CHIC1, CHMP2B, CHN1, CHRAC1, CHST6, CIAO1, CLDN11, CLDN8, CLIP1, CLOCK, CLTC, CMTM4, CNIH1, CNNM1, CNTN5, COBL, COL4A1, COPS7B, COX11, COX15, COX20, COXFA4, CPEB2, CPSF6, CPT1A, CREB1, CREBRF, CRTC2, CSF1, CSRNP3, CTPS2, CUTC, CUX2, CWC27, CYBB, CYLC2, CYP4V2, CYTH3, DACH2, DCAF1, DCAF5, DCT, DDX5, DDX52, DDX55, DERL1, DGCR8, DGKG, DHFR, DIO2, DISC1, DLG2, DMXL1, DMXL2, DNAI7, DNAJC15, DNHD1, DNM1L, DOK1, DPP10, DRAM1, DRAM2, DSC1, DSC2, DUSP5, DUSP7, DYRK1A, DYRK2, E2F1, E2F3, E2F5, EDIL3, EDN3, EEF1AKMT3, EFNA2, EIF2S1, EIF4E, ELAPOR2, ELAVL4, ELF1, ELK3, EMX2, ENC1, ENPP4, ENY2, EOLA1, EOLA2, EPB41, EPB41L1, EPHA4, EPHX4, EPPK1, ERBB3, ERBB4, ERCC4, EREG, ERI1, ERP29, ERRFI1, ESM1, ESRRG, ETFBKMT, ETNK1, EVA1C, EXOC6B, EXOG, EYA3, EZR, FAAP24, FAM114A2, FBXO22, FBXO33, FBXO41, FBXW10B, FERMT2, FMN1, FOXF1, FRAT1, FRK, FRMD5, FSD1L, FUT1, FUT9, FXN, FYTTD1, FZD3, GAB2, GABPA, GABRA4, GALNT7, GATA3, GCC2, GGA2, GIGYF2, GJB7, GLIS3, GLRB, GLYATL1, GMFB, GNAQ, GOLM2, GP6, GPAT4, GPC6, GPD2, GPM6A, GRAMD1C, GRAMD2A, GRB14, GREM2, GRIA4, GSE1, GTF2H5, GXYLT1, H2AJ, HACD4, HAL, HCFC2, HERC3, HIPK3, HMGXB3, HNRNPH3, HOOK3, HOXD9, HS3ST1, HS3ST3A1, HSD17B11, HSF5, HSPA13, HSPA8, IBA57, IKZF3, IL1R1, IL6ST, INHBA, INO80D, INPP4A, INPPL1, INSR, INSYN2A, IQGAP1, IRF1, IRF2BPL, ITGB6, ITIH5, JADE1, JADE3, JPH4, KALRN, KANSL3, KAT2B, KBTBD8, KCNJ16, KCNT2, KDELR3, KDM4B, KIAA0319, KIF13B, KIF26B, KIF5C, KLF12, KLHL2, KLK12, KMT2A, KPNA1, KY, KYAT3, LAMC1, LBHD1, LCA5, LCOR, LDLRAD3, LETM1, LHFPL2, LHFPL4, LIAT1, LILRB2, LIMS2, LIN54, LIN9, LMNA, LONRF2, LPAR1, LPCAT1, LPGAT1, LRATD2, LRP1, LRP6, LRRK2, LTA, LY75-CD302, LYPD6, LYSMD3, MAGI1, MAGI2, MAP3K13, MAP6, MARCKS, MBNL3, MDH2, MDM4, MECR, MED1, MED13L, MFNG, MGA, MGAT4A, MGLL, MGRN1, MICAL2, MID1IP1, MIDEAS, MINDY2, MIPOL1, MLPH, MMD, MOB3B, MORF4L2, MOSMO, MPRIP, MSH2, MSI2, MSL2, MTERF1, MTF1, MTMR10, MTMR9, MTR, MTRF1L, MYLK4, MYO5B, MYOCD, N4BP2, NAA25, NAA30, NAA50, NACC2, NALF1, NAV1, NCALD, NCAM1, NCAM2, NCAN, NCAPG, NCOA4, NEBL, NECAP1, NEGR1, NEK6, NEU1, NEXN, NFAT5, NFIA, NFIB, NHLRC2, NIPA2, NIPSNAP3A, NIPSNAP3B, NKD1, NKX2-3, NOTCH2, NR3C1, NR3C2, NSF, NTNG1, NUDT16, OCIAD1, OGFRL1, P2RY1, PABIR3, PAFAH1B1, PANK1, PARD6B, PATJ, PAX9, PCNX1, PCP4L1, PCSK5, PDE3B, PDE7A, PDK3, PEBP1, PF4V1, PGAP3, PHB1, PHC2, PHC3, PHETA2, PHYHIPL, PI15, PICALM, PIKFYVE, PJA2, PKD2L1, PLCB1, PLEK, PNN, PNPLA8, POC1B, POTEM, POU2F1, PPM1E, PPM1L, PPP1R15B, PPP1R1C, PPP1R3A, PPP1R8, PPP2R2D, PPP3R1, PRDM12, PRKCA, PRKCE, PRMT2, PROX1, PROX2, PRPF38A, PSD3, PSD4, PSMA4, PTCHD1, PTCHD4, PTEN, PTGFR, PTK7, PTP4A1, PTP4A2, PTPN21, PTPRJ, PTPRM, PUM1, QKI, RAB11FIP1, RAB11FIP4, RAB14, RAB23, RAB3C, RAB9B, RABEP1, RAD17, RAD54L2, RALGAPB, RAP2B, RAPGEF4, RARA, RASL11B, RASSF3, RBBP4, RBM41, RBM47, RBPMS2, RCBTB1, RELN, RGPD4, RGPD5, RGPD6, RGPD8, RHPN2, RLIG1, RND3, RNF144A, RNF157, RNF180, RNF212B, RNF4, RNGTT, ROCK2, RORA, RPS6KA3, RPS6KA5, RSPO3, RTN3, RUBCN, RUNX2, RUVBL1, SACS, SALL2, SALL4, SAMD4A, SAMD5, SATB2, SBF2, SCMH1, SCNN1A, SCRN2, SCYL2, SECISBP2L, SEH1L, SELENOT, SEMA4C, SEMA7A, SEPTIN11, SEPTIN4, SEPTIN5, SEPTIN9, SERINC3, SERTAD2, SGMS1, SH2D4B, SH3GL3, SHISA6, SHLD2, SHROOM3, SIAH1, SIDT1, SIPA1L1, SIRT5, SKAP2, SLC19A2, SLC25A21, SLC25A31, SLC30A7, SLC30A8, SLC30A9, SLC35A1, SLC35A3, SLC35B3, SLC4A4, SLC5A3, SLC6A15, SLC71A2, SLC7A6, SMAD1, SMAD2, SMAD4, SMIM14, SMOC1, SNRPF, SNX27, SORBS1, SP4, SPANXN1, SPANXN5, SPINK13, SPRY1, SQLE, SRSF10, SSR1, STAG1, STEAP2, STK3, STK38, STK38L, STMN4, STON2, STRBP, STRIP2, STS, STXBP6, STYK1, SULF1, SUSD1, SV2B, SYNPO2, SYT13, TAOK1, TAPT1, TASL, TASOR, TBC1D26, TBX18, TBX21, TBX3, TC2N, TCAIM, TCF20, TEAD1, TENT4B, TET1, TEX35, TFDP2, TGFA, TGOLN2, THBS1, THUMPD3, TIMCC, TIMM17A, TIPARP, TLE4, TM9SF2, TM9SF3, TMED5, TMEM144, TMEM14B, TMEM170A, TMEM245, TMEM267, TMEM74, TNFAIP8, TNFSF4, TNPO1, TNRC6B, TOR1AIP2, TOX, TP53BP2, TP53INP1, TPR, TRA2A, TRAF3, TRAK2, TRDMT1, TRIAP1, TRIP12, TRMT1L, TSC22D1, TSHR, TTC19, TTC3, TTC9C, TXNRD1, UBA52, UBE2K, UCHL3, UFD1, UGT3A1, UNC5C, UNC5D, USP13, USP29, USP38, USP51, VAPA, VASN, VCF2, VEGFA, VEZF1, VIP, VTI1B, WDR35, WDR48, WDTC1, WFDC6, WNK3, WWC1, WWC2, WWC3, XBP1, XPNPEP3, XPO4, YAP1, YES1, ZBTB18, ZBTB2, ZBTB20, ZBTB33, ZBTB34, ZC3H11A, ZCCHC14, ZDHHC9, ZEB1, ZEB2, ZFP3, ZFP91, ZFYVE16, ZHX1, ZHX3, ZIK1, ZMYM4, ZNF124, ZNF184, ZNF208, ZNF302, ZNF518B, ZNF606, ZNF615, ZNF652, ZNF655, ZNF701, ZNF800, ZNFX1, ZSWIM4, ZXDC
